Paper: PMC5574878
Gene lists read by software from the paper's tables and supplementary files (Rummagene). Names were converted to human gene symbols, whatever the organism studied; row order is not kept.

Column: fcimb-07-00373.nxml--Gene_name
Caption: inherited immunodeficiency syndrome that affects one out of every 200,000–250,000 live human births (Holland, 20**1**)  The genes and proteins causing chronic granulomatous diseaseCYBBCYBANCF1NCF2NCF4
Genes (5): CYBA, NCF4, NCF2, NCF1, CYBB
